Paper: PMC2892966
Source: Rummagene, which extracts columns of genes from supplementary tables. Genes are given as human symbols even where the study used another organism, and not in the table's order.

Column: v1.xml-Table_1-Gene
Genes (17): ALDH5A1, ALDH1A3, ADH1A, ALDH2, ADH5, ADH6, ALDH1A2, ALDH1A1, ADH4, ALDH6A1, ADH1C, ALDH3B1, ALDH1L2, ADH7, ALDH1L1, ALDH18A1, ADH1B
